Paper: PMC11046561
Gene lists read by software from the paper's tables and supplementary files (Rummagene). Names were converted to human gene symbols, whatever the organism studied; row order is not kept.

Column: main.nxml-Table_1-Biomarker
Genes (14): VHL IDH1 FGFR2 TBCE EGFR TF MET ROS1 ALK KIT FGFR3 PDGFRA RET PIK3CA
